Paper: PMC11336098 (part 6 of 7)
Gene lists read by software from the paper's tables and supplementary files (Rummagene). Names were converted to human gene symbols, whatever the organism studied; row order is not kept.

Column: 41598_2024_70235_MOESM1_ESM.pdf-752-LZTFL1
Genes (34): MAD1L1, MAGED4, MAGI3, MAML2, MANSC1, MAP1A, MAP3K7, MAP4, MAP4K2, MAP4K3, MAPK15, MAPKAPK2, MARCHF7, MARVELD1, MATR3, MBD5, MBNL3, MBTPS1, MECP2, MED13, MED15, MED28, METTL17, MFN2, MGRN1, MICAL1, MIDN, MINDY1, MIOS, MON2, MPI, MRI1, MRPL14, MRPL21

Column: 41598_2024_70235_MOESM1_ESM.pdf-756-MSTRG_955_1_1
Genes (33): MTIF2, MTMR1, MTOR, MYBBP1A, MYC, NAGA, NAXE, NBL1, NBN, NBR1, NCAPD2, NCKAP5L, NCOA2, NCOA5, NDRG2, NDUFA12, NDUFA8, NEDD1, NEIL1, NEK1, NFKB2, NFYB, NFYC, NGDN, NHLRC2, NHLRC3, NIPBL, NLRP2, NOL10, NPR1, NREP, NSD2, NUDT16

Column: 41598_2024_70235_MOESM1_ESM.pdf-757-NUMB
Genes (30): OBSL1, OCRL, OR2S2, ORC6, PAPPA, PARD3, PARP11, PARP2, PARP8, PBRM1, PC, PCBP2, PCDHGB5, PCMTD2, PDE5A, PDK2, PEAK1, PELI1, PELI3, PEX26, PHACTR4, PHB1, PHF21A, PHYHD1, PICALM, PIK3C2A, PIK3R1, PIK3R2, PIR, PITPNM1

Column: 41598_2024_70235_MOESM1_ESM.pdf-758-PLCE1
Genes (36): PLEKHA7, PLEKHB1, PLEKHJ1, PLPP5, PLXNA3, PLXNA4, PNISR, PNPLA7, PNRC2, POLE, POLH, PPM1A, PPM1M, PPP1R10, PPP1R13B, PPP2R3A, PPWD1, PRAF2, PRDM8, PRL, PRMT1, PRP4K, PRPF6, PRRC2A, PSAT1, PSPH, PTBP3, PTCHD4, PTHLH, PTK6, PTPRD, PTPRF, QARS1, QRFPR, RAB11FIP1, RAB35

Column: 41598_2024_70235_MOESM1_ESM.pdf-759-RALB
Genes (34): RANBP2, RASEF, RASL10A, RASSF6, RBM3, RBM7, RBP2, RCN3, REC8, RECQL4, REELD1, RELB, REV3L, RGS17, RHBDD3, RHOBTB1, RHOG, RHOT1, RIC1, RIMKLA, RIMS1, RIN2, RNF180, RNF38, RNF39, RNF7, RNF8, RNPC3, RNPEP, RPL24, RPS3, RPUSD2, RPUSD4, RWDD1

Column: 41598_2024_70235_MOESM1_ESM.pdf-760-SAAL1_g20089_t2_1
Genes (34): SAPCD1, SAXO5, SCP2, SCRG1, SCYL1, SDHAF2, SEC31A, SEC31B, SECISBP2L, SELENBP1, SELP, SEMA3B, SENP6, SERHL2, SERINC1, SETD2, SF3B3, SFMBT2, SFXN4, SFXN5, SH2D5, SH3BP2, SH3RF1, SH3TC1, SHPRH, SIAH1, SIPA1L1, SIPA1L2, SIPA1L3, SLC16A3, SLC16A5, SLC19A3, SLC22A12, SLC23A1

Column: 41598_2024_70235_MOESM1_ESM.pdf-761-SLC35D2
Genes (35): SLC35D3, SLC38A1, SLC3A2, SLC4A3, SLC5A10, SLC5A12, SLC66A3, SMARCAL1, SMC6, SMG9, SMPD4, SNAPC3, SNAPC4, SNAPIN, SNRNP70, SNU13, SORBS2, SPATA33, SPATC1, SPATS2, SPATS2L, SPHK2, SPP1, SPRYD3, SRFBP1, SRSF10, SRSF11, ST7, STAMBPL1, STARD10, STAT5A, STEEP1, STK11IP, STK36, STRADA

Column: 41598_2024_70235_MOESM1_ESM.pdf-762-STS
Genes (35): STT3B, STX10, SUB1, SUCO, SYDE2, SYNE2, SYNGAP1, SYNM, SYS1, TAB2, TAF3, TAF4, TAF4B, TANC1, TARDBP, TASP1, TATDN2, TBC1D14, TBL1X, TBPL1, TCERG1, TCF20, TCN2, TENT4B, TESPA1, TET1, TGFB1, TGFBR1, TGIF1, THAP4, THOC3, THUMPD1, TLE3, TLN2, TM6SF1

Column: 41598_2024_70235_MOESM1_ESM.pdf-763-TMED6
Genes (33): TMEM198, TMEM207, TMEM209, TMEM26, TMEM43, TMEM81, TMEM9, TMF1, TMPRSS13, TNFRSF1A, TNS3, TOM1L1, TP53BP2, TREH, TRIM3, TRIM66, TRIO, TRPV1, TSG101, TTC39C, TTLL5, TUBD1, TXLNA, UBAP2L, UBR2, UBTF, UQCC2, URGCP, URM1, USF3, USP35, USP45, UTRN

Column: 41598_2024_70235_MOESM1_ESM.pdf-764-VILL
Genes (32): VIRMA, VPS13D, VPS54, VSIG10L, WBP1L, WDR11, WDR35, WSB2, YBX1, YTHDF2, ZBTB24, ZC3H15, ZC3H18, ZCCHC7, ZDHHC18, ZDHHC5, ZFAND3, ZKSCAN1, ZKSCAN5, ZMYM3, ZNF239, ZNF264, ZNF384, ZNF451, ZNF558, ZNF599, ZNF619, ZNF621, ZNF644, ZNF652, ZNF785, ZNF844

Column: 41598_2024_70235_MOESM1_ESM.pdf-765-Gene_Name
Genes (30): AAR2, AARS2, ABCA1, ABCA3, ABCA5, ABCA6, ABCB10, ABCB11, ABCC1, ABCC4, ABCC5, ABCD1, ABCF2, ABCF3, ABHD1, ABHD10, ABHD12, ABHD14A, ABHD17A, ABI1, ABI3BP, ABITRAM, ABL2, ABRAXAS2, ABTB1, ABTB2, ACADM, ACBD7, ACCS, ACIN1

Column: 41598_2024_70235_MOESM1_ESM.pdf-766-ACIN1
Genes (33): ACO1, ACOD1, ACP2, ACP6, ACRBP, ACSF3, ACSM4, ACTMAP, ACTN1, ACTR8, ACVR2B, ADAM12, ADAM17, ADAM20, ADAM22, ADAMTS13, ADAMTS2, ADAMTS8, ADAMTSL2, ADAMTSL4, ADAR, ADAT1, ADCK2, ADCY6, ADCY9, ADD3, ADGRF4, ADGRG6, ADGRL1, ADIPOR1, ADM, ADNP, ADORA1

Column: 41598_2024_70235_MOESM1_ESM.pdf-767-ADRB2
Genes (28): AFDN, AFF1, AFF2, AFF4, AFTPH, AGFG1, AGFG2, AGPAT3, AHCY, AHCYL1, AHDC1, AHNAK, AHR, AHRR, AIFM2, AIPL1, AK4, AKAP17A, AKAP5, AKAP8L, AKR1B1, AKR1E2, AKR7A2, AKT3, ALAS2, ALDH1A1, ALDH1L2, ALDH3B2

Column: 41598_2024_70235_MOESM1_ESM.pdf-768-ALDH6A1
Genes (28): ALDOA, ALG5, ALKBH1, ALMS1, ALOX5AP, ALPK3, ALS2, ALX3, ALYREF, AMBRA1, AMIGO2, AMT, AMY2A, AMZ2, ANG, ANGPTL4, ANKRD11, ANKRD13C, ANKRD26, ANKRD28, ANKRD29, ANKRD45, ANKRD50, ANKRD53, ANKRD61, ANKS3, ANKS4B, ANLN

Column: 41598_2024_70235_MOESM1_ESM.pdf-769-ANOS1
Genes (25): ANOS1, ANXA2, ANXA3, AOC1, AP1G2, AP2A1, AP2A2, AP4M1, AP5B1, APAF1, APBB1IP, APBB2, APEH, APELA, APH1B, APLF, AR, ARAF, AREL1, ARFGEF2, ARFGEF3, ARFIP1, ARFRP1, ARHGAP11A, ARHGAP22

Column: 41598_2024_70235_MOESM1_ESM.pdf-770-ARHGAP31
Genes (32): ARHGAP31, ARHGAP32, ARHGAP39, ARHGAP6, ARHGAP8, ARHGDIA, ARHGDIB, ARHGEF12, ARHGEF15, ARHGEF2, ARHGEF25, ARHGEF39, ARHGEF4, ARHGEF7, ARL14EP, ARL15, ARL16, ARL6IP4, ARMCX3, ARMCX6, ARPP21, ARRB2, ARRDC4, ARSA, ARSB, ARSD, ARSK, ARVCF, ASAH1, ASB15, ASB8, ASNS

Column: 41598_2024_70235_MOESM1_ESM.pdf-771-ASPH
Genes (28): ASPN, ASPSCR1, ASXL1, ASXL2, ATAD2B, ATAT1, ATE1, ATF1, ATF3, ATF6, ATF7IP, ATF7IP2, ATG101, ATG13, ATG14, ATG16L1, ATG2A, ATG5, ATL2, ATL3, ATM, ATOSA, ATP10B, ATP11A, ATP11C, ATP13A1, ATP13A2, ATP13A3

Column: 41598_2024_70235_MOESM1_ESM.pdf-772-ATP23
Genes (24): ATP5MC1, ATP5MJ, ATP5PB, ATP5PF, ATP8A2, ATRIP, ATRNL1, ATRX, ATXN1, ATXN3, ATXN7L3B, AUTS2, AVIL, AXL, B3GALT6, B3GAT2, B3GNT4, B3GNT5, B3GNT8, B4GALT4, B9D1, BABAM1, BACH1, BAG1

Column: 41598_2024_70235_MOESM1_ESM.pdf-773-BAHD1
Genes (31): BAIAP2, BAIAP3, BANP, BAZ2A, BAZ2B, BBLN, BBS2, BBX, BCAP29, BCAP31, BCAR1, BCKDHA, BCL11B, BCL2L1, BCL2L14, BCL2L15, BCL3, BCL9, BCS1L, BET1, BFAR, BHLHA15, BHLHE41, BHMT, BICDL1, BIRC3, BIRC6, BIVM, BLOC1S1, BLTP1, BLTP2

Column: 41598_2024_70235_MOESM1_ESM.pdf-774-BMAL1
Genes (28): BMI1, BMP1, BMP15, BMP2, BMPR1B, BNIP5, BOD1, BOLA2B, BORCS6, BPHL, BPNT1, BPTF, BRAF, BRCA1, BRD2, BRD3, BRD7, BRD9, BRIX1, BRMS1, BRPF1, BRSK1, BSCL2, BSND, BSPRY, BST2, BTBD2, BTF3

Column: 41598_2024_70235_MOESM1_ESM.pdf-776-C8ORF33
Genes (26): CA6, CABIN1, CABYR, CACNA1B, CACNA1G, CACNA2D2, CACNB1, CACNB3, CACNG4, CALCOCO1, CALM1, CALR, CAMK1, CAMK1D, CAMK2A, CAMK2G, CAMK2N1, CAMK4, CAMP, CAMSAP1, CAMTA2, CAP1, CAPN15, CAPN6, CAPRIN2, CAPS

Column: 41598_2024_70235_MOESM1_ESM.pdf-777-CARMIL1
Genes (31): CASD1, CASP6, CBFA2T2, CBLL1, CBS, CBX1, CBX5, CC2D2A, CCBE1, CCDC106, CCDC107, CCDC127, CCDC134, CCDC136, CCDC137, CCDC152, CCDC154, CCDC171, CCDC180, CCDC181, CCDC183, CCDC194, CCDC27, CCDC50, CCDC61, CCDC62, CCDC74B, CCDC9, CCL22, CCL27, CCM2

Column: 41598_2024_70235_MOESM1_ESM.pdf-778-CCNE1
Genes (31): CCNH, CCNK, CCNL2, CCNP, CCRL2, CCS, CCSER2, CCT2, CD19, CD1B, CD1D, CD200, CD2AP, CD300LF, CD33, CD3G, CD44, CD81, CD82, CD86, CDC20, CDC25A, CDC42SE2, CDC45, CDC7, CDCA2, CDCA3, CDCA7, CDH1, CDH11, CDH18

Column: 41598_2024_70235_MOESM1_ESM.pdf-779-CDH24
Genes (30): CDH24, CDH6, CDK17, CDK20, CDK2AP1, CDK2AP2, CDK4, CDK5RAP1, CDK5RAP2, CDK9, CDKL2, CDKN2C, CDT1, CEBPA, CECR2, CELF2, CELSR3, CENPE, CENPI, CENPK, CENPO, CENPS, CENPT, CENPV, CEP112, CEP120, CEP131, CEP170B, CEP192, CEP295

Column: 41598_2024_70235_MOESM1_ESM.pdf-780-CEP350
Genes (29): CEP350, CEP89, CEP95, CEP97, CERS2, CERS3, CERT1, CES1, CES3, CES4A, CFAP251, CFAP410, CFAP44, CFAP52, CFAP91, CFB, CFI, CGGBP1, CGNL1, CGRRF1, CHAC1, CHCHD4, CHCHD7, CHD3, CHD4, CHD5, CHD6, CHD7, CHD8

Column: 41598_2024_70235_MOESM1_ESM.pdf-781-CHFR
Genes (30): CHKB, CHML, CHMP1B, CHMP2A, CHMP5, CHP2, CHRDL1, CHRND, CHST15, CHST7, CHSY3, CHTF8, CHUK, CHURC1, CIART, CIC, CINP, CIRBP, CIT, CITED2, CITED4, CKAP4, CKAP5, CKB, CKM, CKMT1A, CLASP1, CLASP2, CLCC1, CLCN3

Column: 41598_2024_70235_MOESM1_ESM.pdf-782-CLDN11
Genes (34): CLDN11, CLDN15, CLDN19, CLDN34, CLDN7, CLEC11A, CLEC16A, CLGN, CLIP2, CLK2, CLMN, CLSTN1, CLUH, CMBL, CMTM4, CMTM6, CMTR1, CNFN, CNKSR3, CNNM3, CNOT2, CNOT3, CNOT4, CNP, CNPPD1, CNR1, CNST, CNTN1, CNTN3, CNTN6, CNTRL, COA6, COBL, COL12A1

Column: 41598_2024_70235_MOESM1_ESM.pdf-783-COL3A1
Genes (29): COL4A1, COL4A3, COL4A4, COL4A6, COL8A1, COLEC11, COMMD1, COPG1, COPS4, COPS5, COQ3, COX10, COX11, COX15, COX16, COX4I2, CPLANE1, CPLANE2, CPOX, CPPED1, CPSF1, CPSF6, CRB3, CRCT1, CREB1, CREG1, CRELD2, CRIM1, CRIP1

Column: 41598_2024_70235_MOESM1_ESM.pdf-784-CRIP3
Genes (32): CRLS1, CROCC, CRPPA, CRY1, CRY2, CSMD2, CSNK1G1, CSRNP1, CST3, CSTB, CSTF2, CTBP1, CTBP2, CTC1, CTCF, CTDP1, CTDSP1, CTDSP2, CTDSPL2, CTH, CTHRC1, CTIF, CTNNBIP1, CTSH, CTSS, CTXN1, CUL1, CUL2, CUL7, CUL9, CWC22, CWF19L1

Column: 41598_2024_70235_MOESM1_ESM.pdf-785-CWH43
Genes (27): CYB561A3, CYB5D2, CYB5R2, CYLD, CYP1B1, CYP2D6, CYP7A1, DAAM1, DAAM2, DAGLA, DAZAP1, DCAF11, DCAF15, DCAF7, DCBLD2, DCHS1, DCP1B, DCPS, DCSTAMP, DCTN6, DCUN1D2, DCUN1D4, DCUN1D5, DDB2, DDHD1, DDIAS, DDIT3

Column: 41598_2024_70235_MOESM1_ESM.pdf-786-DDIT4
Genes (34): DDIT4L, DDOST, DDX11, DDX17, DDX18, DDX20, DDX21, DDX23, DDX24, DDX28, DDX49, DDX50, DDX6, DECR2, DEDD2, DEF8, DELE1, DENND10, DENND4A, DEPDC1, DEPDC1B, DEPDC5, DERL2, DESI1, DFFA, DGKE, DHCR7, DHRS13, DHRS3, DHRS7, DHX29, DHX32, DHX36, DHX38

Column: 41598_2024_70235_MOESM1_ESM.pdf-787-DHX58
Genes (30): DHX58, DIAPH1, DIAPH3, DIDO1, DIPK1B, DIPK2A, DIS3L2, DISC1, DKK3, DKKL1, DLAT, DLC1, DLD, DLG4, DLST, DMAP1, DMBT1, DMBX1, DMD, DMPK, DMTF1, DNAAF2, DNAAF5, DNAH1, DNAH2, DNAJA4, DNAJB11, DNAJB6, DNAJC1, DNAJC10

Column: 41598_2024_70235_MOESM1_ESM.pdf-788-DNAJC13
Genes (28): DNAJC14, DNAJC30, DNAJC4, DNAL4, DNASE2, DNHD1, DNLZ, DNM1L, DOC2B, DOCK9, DPH1, DPH5, DPP3, DPP8, DPP9, DPY19L1, DPYD, DQX1, DRD4, DRG1, DRG2, DSCC1, DSE, DTX4, DUS1L, DUS2, DUSP11, DUSP7

Column: 41598_2024_70235_MOESM1_ESM.pdf-789-DYNC1I2
Genes (28): DZIP1, DZIP3, E2F3, E2F4, E2F6, EARS2, ECE1, ECH1, ECHDC1, ECI2, ECM1, ECT2, EDF1, EED, EEFSEC, EEIG1, EEIG2, EEPD1, EFCC1, EFEMP1, EFHC2, EFHD1, EFL1, EFNA4, EGFL6, EGFR, EGR2, EGR3

Column: 41598_2024_70235_MOESM1_ESM.pdf-790-EID2
Genes (30): EIF2AK3, EIF2S2, EIF2S3, EIF3J, EIF4A2, EIF4E2, EIF4ENIF1, EIF4G3, EIF5A2, ELAVL2, ELF2, ELF3, ELMOD3, ELOB, EMC2, EMC3, EMD, EMILIN2, EML4, EML6, EMSY, EMX2, ENO3, ENO4, ENOPH1, ENPP3, ENTPD5, ENTPD6, EOLA1, EP400

Column: 41598_2024_70235_MOESM1_ESM.pdf-791-EP400
Genes (34): EPB41L1, EPB41L4B, EPB41L5, EPC1, EPCAM, EPHB1, EPHB3, EPN1, EPPK1, ERAL1, ERAS, ERBB4, ERBIN, ERCC5, ERG28, ERGIC2, ERI1, ERICH4, ERLIN1, ERLIN2, ESCO2, ESD, ESPL1, ESR2, ESRRA, ESRRG, ETFDH, ETNK2, ETV2, ETV3, EVI5L, EXD2, EXOC3, EXOC3L1

Column: 41598_2024_70235_MOESM1_ESM.pdf-792-EXOC6B
Genes (29): EXOG, EXT1, EXT2, EXTL3, EYA1, EZH1, F2RL3, F5, F8, FAAP20, FADS3, FAHD1, FAIM, FAM107B, FAM131A, FAM13A, FAM13B, FAM149B1, FAM156A, FAM161A, FAM161B, FAM168A, FAM171A2, FAM20C, FAM217B, FAM219A, FAM219B, SIRAL2, ZBED11

Column: 41598_2024_70235_MOESM1_ESM.pdf-793-FAM228B
Genes (29): FAM3D, FANCL, FARP1, FARSB, FASTKD1, FASTKD3, FAT1, FBLN1, FBRS, FBXL17, FBXL4, FBXO21, FBXO22, FBXO34, FBXO38, FBXO45, FBXO6, FBXO7, FBXW2, FCGRT, FDPS, FECH, FER, FER1L5, FERD3L, FGD5, SACK1C, SACK1D, TSLIG3A

Column: 41598_2024_70235_MOESM1_ESM.pdf-794-FHIP1B
Genes (28): FHIT, FHL1, FHL2, FICD, FIGN, FIGNL1, FJX1, FKBP5, FKRP, FKTN, FLCN, FLG, FMN1, FMNL1, FMNL3, FNBP1L, FNBP4, FNDC1, FNDC4, FNIP2, FOCAD, FOLR2, FOSB, FOSL1, FOXF1, FOXJ3, FOXK1, FOXL2

Column: 41598_2024_70235_MOESM1_ESM.pdf-795-FOXM1
Genes (21): FOXO1, FOXQ1, FRG1, FRMD4A, FRRS1, FRS2, FRYL, FSIP2, FSTL3, FTCD, FTH1, FTO, FTSJ1, FUNDC1, FUOM, FUT1, FUT8, FYB1, FZD6, G3BP2, GAA

Column: 41598_2024_70235_MOESM1_ESM.pdf-796-GAB1
Genes (32): GAB3, GABBR1, GABRB3, GADD45G, GADL1, GALC, GALM, GALNT13, GALNT16, GALNT7, GALT, GANAB, GAPVD1, GAREM1, GARIN5B, GARNL3, GAS6, GASK1B, GATA6, GATAD2A, GATD1, GBE1, GBF1, GBP5, GCA, GCC2, GCFC2, GDAP2, GDF7, GEMIN6, GEN1, GFRA3

Column: 41598_2024_70235_MOESM1_ESM.pdf-797-GGA2
Genes (26): GGT7, GHR, GIGYF1, GIGYF2, GINM1, GIP, GIT1, GJA9, GJB7, GK2, GLA, GLB1L, GLCCI1, GLCE, GLDC, GLG1, GLIS3, GLMP, GLOD4, GLT8D1, GLT8D2, GLYR1, GMEB1, GMEB2, GMIP, GMNC

Column: 41598_2024_70235_MOESM1_ESM.pdf-798-GMPR
Genes (31): GNA13, GNA15, GNAQ, GNB1, GNB2, GNB5, GNG10, GNL3, GNPDA1, GNPDA2, GNPTG, GOLGA2, GOLGA7, GOLIM4, GOLM1, GOLPH3, GON4L, GOT1L1, GPAT4, GPBAR1, GPBP1, GPC1, GPC4, GPCPD1, GPD1, GPN2, GPN3, GPR153, GPR155, GPR158, GPR176

Column: 41598_2024_70235_MOESM1_ESM.pdf-799-GPR39
Genes (30): GPHRA, GPRC6A, GPX8, GRAMD1B, GRAP2, GRB14, GRB2, GREB1L, GRIK2, GRIK5, GRIN2C, GRK6, GRM3, GRPEL1, GRWD1, GSE1, GSTA1, GSTM1, GSTM3, GSTM4, GSTO1, GSTT1, GTF2A1L, GTF2A2, GTF2H2, GTF2H4, GTF3A, GTF3C3, GTPBP1, QTMAN

Column: 41598_2024_70235_MOESM1_ESM.pdf-800-GTPBP2
Genes (30): GTSE1, GUCD1, GUF1, GUK1, GULP1, GVQW3, H1-10, H1-6, H2AB2, H2AC4, H2AC7, H2BC18, H2BC21, H3C1, H4C1, HABP4, HACD1, HAP1, HAUS6, HAUS7, HBP1, HCCS, HCFC1R1, HDAC11, HDAC3, HDDC2, HDGFL2, HDGFL3, HDLBP, HEATR5A

Column: 41598_2024_70235_MOESM1_ESM.pdf-801-HECTD1
Genes (27): HECTD1, HECW2, HELB, HELQ, HELZ, HEMK1, HERC1, HERC4, HERPUD2, HEXD, HGH1, HGS, HGSNAT, HHIPL2, HIC1, HIPK1, HIPK3, HIRA, HIVEP1, HLA-B, HLA-DQA2, HLA-DRB1, HM13, HMBOX1, HMCN2, HMG20B, HMGN3

Column: 41598_2024_70235_MOESM1_ESM.pdf-802-HMMR
Genes (30): HMOX2, HMX3, HNF4A, HNRNPAB, HNRNPF, HNRNPH1, HNRNPH3, HNRNPLL, HNRNPM, HNRNPU, HNRNPUL1, HNRNPUL2, HOATZ, HOPX, HOXB1, HOXD13, HP1BP3, HPGD, HPS1, HPS5, HPS6, HS1BP3, HS3ST4, HS6ST3, HSCB, HSD11B2, HSD17B8, HSFX3, HSPA14, HSPA8

Column: 41598_2024_70235_MOESM1_ESM.pdf-803-HTATSF1
Genes (29): HTR5A, HTRA2, HTT, HUWE1, HYCC1, IBTK, ID1, IDH1, IDS, IDUA, IER3, IFI30, IFI44, IFIH1, IFNA2, IFT20, IFT46, IFT56, IFT80, IFT81, IGF1, IGF1R, IGFBP5, IGFBP6, IGFBP7, IKBKE, IKBKG, IKZF4, IKZF5

Column: 41598_2024_70235_MOESM1_ESM.pdf-804-IL17A
Genes (30): IL17RA, IL17RC, IL17RD, IL18BP, IL22, IL2RB, IL33R, IL34, IL6ST, ILF3, ILK, IMMT, IMP3, IMPA1, IMPACT, INCENP, INF2, ING1, ING2, ING4, INHBA, INO80D, INPP4A, INPP5K, INSIG1, INSIG2, INTS12, INTS13, INTS2, INTS3

Column: 41598_2024_70235_MOESM1_ESM.pdf-805-INTU
Genes (32): IP6K2, IPO9, IQCC, IQCK, IQCN, IQSEC1, IRAK1, IRF2BP2, IRF2BPL, IRX3, IRX5, ISCA1, IST1, ITGA2B, ITGA3, ITGA5, ITGAE, ITGB3, ITGBL1, ITM2A, ITPRID2, IVNS1ABP, IWS1, JADE1, JAK3, JAM2, JAM3, JDP2, JHY, JMJD1C, JMJD4, JMY

Column: 41598_2024_70235_MOESM1_ESM.pdf-806-JRK
Genes (31): KANSL1, KANSL2, KAT2B, KAT7, KATNAL1, KATNIP, KAZALD1, KAZN, KBTBD11, KBTBD4, KCNG2, KCNH6, KCNH8, KCNIP4, KCNK6, KCNMB3, KCNQ1, KCP, KCTD15, KCTD2, KCTD20, KCTD21, KCTD5, KCTD6, KDM2A, KDM5A, KDM5C, KDM7A, KEAP1, KGD4, KHSRP

Column: 41598_2024_70235_MOESM1_ESM.pdf-807-KIAA0232
Genes (29): KIAA0513, KIAA0753, KIAA0930, KIAA1217, KIAA1586, KIAA2013, KIDINS220, KIF17, KIF18B, KIF20A, KIF20B, KIF22, KIF23, KIF24, KIF26B, KIF2A, KIF3A, KIF3B, KIF4A, KIF9, KIFBP, KIFC2, KLC1, KLC2, KLC4, KLF11, KLF15, KLF3, KLF7

Column: 41598_2024_70235_MOESM1_ESM.pdf-808-KLHL25
Genes (28): KLHL38, KLHL5, KLHL7, KLHL8, KMT2A, KMT2B, KMT2C, KMT2D, KMT5B, KNDC1, KRABD3, KRCC1, KRT17, KTN1, L3HYPDH, L3MBTL3, LACC1, LAD1, LAGE3, LAMA3, LAMB4, LAMP2, LARGE1, LARGE2, LARP1, LARP1B, LATS2, LCK

Column: 41598_2024_70235_MOESM1_ESM.pdf-809-LCMT1
Genes (20): LCMT1, LCN6, LCP1, LDB1, LDLRAD3, LDOC1, LEMD3, LEPROTL1, LETMD1, LGALS3BP, LGR4, LGR6, LILRB4, LIN54, LMBR1, LMBR1L, LMBRD2, LMNTD2, LMTK3, LNX2

Column: 41598_2024_70235_MOESM1_ESM.pdf-810-LOC101399194
Genes (20): LPIN2, LPP, LRBA, LRCH1, LRFN2, LRIF1, LRIG2, LRP1, LRP1B, LRP5, LRRC26, LRRC42, LRRC45, LRRC58, LRRC63, LRRFIP2, LRRIQ1, LRRN4CL, LRRTM1, LRTM1

Column: 41598_2024_70235_MOESM1_ESM.pdf-811-LSM14A
Genes (31): LSM4, LSS, LTBP2, LTBP3, LUC7L, LURAP1, LY6G5C, LY9, LYRM4, LYSMD4, MAD1L1, MAD2L2, MADD, MAEL, MAF, MAGEB3, MAGED4, MAIP1, MAJIN, MAK, MAML2, MAN1B1, MAN2A1, MAOB, MAP10, MAP1A, MAP2, MAP2K7, MAP3K10, MAP3K4, MAP3K6

Column: 41598_2024_70235_MOESM1_ESM.pdf-812-MAP4
Genes (29): MAP4K3, MAP6, MAP7D3, MAPK15, MAPK4, MAPK8IP1, MAPK8IP3, MAPK9, MAPKAP1, MARCHF3, MARK3, MARVELD2, MAST4, MATCAP1, MAU2, MBD1, MBD2, MBD3, MBD6, MBNL3, MBOAT7, MBTD1, MCHR1, MCM3, MCM3AP, MCM4, MCMBP, MCPH1, MDC1

Column: 41598_2024_70235_MOESM1_ESM.pdf-813-MDFI
Genes (33): MDM2, MDP1, ME2, MED16, MED18, MED22, MED27, MED7, MEF2A, MEFV, MEGF8, MEMO1, MEPE, MEST, METAP2, METRNL, METTL14, METTL15, METTL16, METTL21A, METTL2A, METTL4, METTL5, METTL6, METTL8, MEX3C, MEX3D, MFF, MFSD1, MFSD12, MFSD6, SLC60A1, SLC67A2

Column: 41598_2024_70235_MOESM1_ESM.pdf-814-MGAT1
Genes (29): MGAT5, MGME1, MGRN1, MIA3, MIB2, MICAL3, MICALL1, MICB, MICU3, MIEF1, MIEF2, MIER1, MIER2, MIF, MIGA1, MINDY1, MINK1, MIOS, MIS12, MISP, MITD1, MKI67, MKKS, MKX, MLEC, MLLT1, MLLT3, MME, MMP19

Column: 41598_2024_70235_MOESM1_ESM.pdf-815-MNS1
Genes (30): MNT, MOB3A, MOB4, MOCS1, MOCS2, MOGS, MOK, MON1A, MORC4, MOV10, MPHOSPH8, MPL, MPRIP, MPV17L, MRC2, MRE11, MRI1, MRM2, MRM3, MRNIP, MRO, MROH1, MROH5, MRPL10, MRPL17, MRPL3, MRPL32, MRPL37, MRPL45, MRPL46

Column: 41598_2024_70235_MOESM1_ESM.pdf-834-MTERF1
Genes (31): MTERF4, MTF2, MTFR1L, MTFR2, MTHFD2, MTIF2, MTIF3, MTMR3, MTMR6, MTOR, MTPAP, MTRFR, MUC12, MUC16, MUS81, MVP, MXI1, MYADM, MYB, MYBPC1, MYBPC3, MYC, MYL9, MYLK3, MYNN, MYO15A, MYO18A, MYO1C, MYO1D, MYO1F, MYO5B

Column: 41598_2024_70235_MOESM1_ESM.pdf-835-MYO7B
Genes (33): MYO9A, MYO9B, MYOZ1, MYPN, MYRF, MZT1, NAA20, NAA25, NAA30, NAA35, NAB1, NAB2, NABP2, NACA, NAGA, NAGS, NALF1, NANP, NANS, NAP1L4, NAP1L5, NAPEPLD, NARS2, NAT9, NAXE, NCALD, NCAPD2, NCAPH2, NCBP1, NCBP2AS2, NCKAP1, NCOA2, NCOA3

Column: 41598_2024_70235_MOESM1_ESM.pdf-836-NCR3LG1
Genes (30): NCR3LG1, NDOR1, NDP, NDRG1, NDRG2, NDRG3, NDUFA10, NDUFA13, NDUFA8, NDUFAF3, NDUFB11, NEDD4L, NEGR1, NEK4, NEK7, NELFA, NELFCD, NELFE, NEMF, NETO2, NFAT5, NFATC2IP, NFIC, NFIX, NFYC, NHLRC2, NHLRC3, NIM1K, NIN, NIP7

Column: 41598_2024_70235_MOESM1_ESM.pdf-837-NIPBL
Genes (28): NIPSNAP1, NIPSNAP3A, NKAIN2, NKD1, NLGN2, NLGN3, NLRP3, NMRAL1, NODAL, NOL6, NOLC1, NOMO1, NOP9, NOX1, NOXA1, NPAS2, NPAS3, NPAT, NPR1, NPRL3, NR1H2, NR1H3, NR2C2AP, NR2F2, NR3C1, NR4A1, NR4A2, NR4A3

Column: 41598_2024_70235_MOESM1_ESM.pdf-838-NRAP
Genes (24): NRF1, NRG1, NSD2, NSMCE4A, NT5C, NTN3, NTNG1, NTPCR, NUB1, NUDCD3, NUDT11, NUDT16, NUDT19, NUDT3, NUDT4, NUDT5, NUDT9, NUFIP2, NUMA1, NUMB, NUMBL, NUP205, NUP210, NUP54

Column: 41598_2024_70235_MOESM1_ESM.pdf-839-NUP85
Genes (33): NUP88, NUP98, NUSAP1, NXF1, NXT1, OBP2B, OCA2, OCM, ODC1, ODF2, OGDHL, OGFOD1, OGFOD2, OGT, OLFML1, OLFML2B, OLR1, OMD, OPA1, OPA3, OR2B8, OR4D6, OR51I2, OR51V1, OR52A5, OR52I1, OR52P1, OR8B12, ORAI1, ORC3, ORC4, ORMDL1, ORMDL3

Column: 41598_2024_70235_MOESM1_ESM.pdf-840-OSBPL8
Genes (29): OSGEP, OSTM1, OTUB1, OTUD4, OTUD5, OTUD7B, OTX2, OXER1, P2RX4, P2RX5, P3H1, PAAF1, PABPC4, PACSIN2, PACSIN3, PAIP2, PAK2, PALD1, PALM2AKAP2, PALMD, PAM16, PAN2, PAN3, PANK2, PAPOLB, PAPOLG, PAPPA, PAPSS1, PAQR8

Column: 41598_2024_70235_MOESM1_ESM.pdf-841-PARK7
Genes (27): PARP11, PARP15, PARP2, PARP8, PASK, PAX9, PAXIP1, PAXX, PBLD, PBRM1, PBX1, PBX2, PCDH17, PCDH18, PCDH19, PCDHAC2, PCDHB14, PCDHGB5, PCDHGC4, PCF11, PCGF2, PCGF5, PCGF6, PCK1, PCK2, PCM1, PCMT1

Column: 41598_2024_70235_MOESM1_ESM.pdf-842-PCNP
Genes (28): PCNX1, PCNX4, PCSK6, PCTP, PCYOX1, PDCD10, PDCD4, PDCL, PDK3, PDLIM4, PDLIM5, PDP2, PDRG1, PDZRN3, PEAK1, PEDS1, PEG10, PELI1, PELI2, PELI3, PELO, PEX19, PEX2, PEX26, PEX3, PEX5, PFDN2, PFDN5

Column: 41598_2024_70235_MOESM1_ESM.pdf-843-PGK2
Genes (32): PGP, PGPEP1, PGS1, PHACTR4, PHB1, PHC3, PHETA2, PHF1, PHF13, PHF2, PHF20, PHF20L1, PHLDA2, PHOSPHO2, PHYHD1, PHYKPL, PI4KB, PICALM, PICK1, PIGH, PIGN, PIGV, PIGW, PIGY, PIGZ, PIK3C2B, PIK3CB, PIK3R1, PIK3R2, PIK3R4, PIN4, PIP4P2

Column: 41598_2024_70235_MOESM1_ESM.pdf-844-PIR
Genes (29): PIR, PISD, PITPNM1, PKDREJ, PKMYT1, PKP4, PLA2G1B, PLA2G4B, PLA2G6, PLAGL1, PLAU, PLAUR, PLCB3, PLCD1, PLCE1, PLCG1, PLCL2, PLD1, PLEC, PLEK, PLEKHA3, PLEKHA6, PLEKHB2, PLEKHF1, PLEKHF2, PLEKHG7, PLEKHJ1, PLEKHM2, PLGRKT

Column: 41598_2024_70235_MOESM1_ESM.pdf-845-PLK4
Genes (29): PLOD1, PLPBP, PLPP5, PLPPR2, PLS3, PLXNA3, PM20D2, PMM2, PMS1, PNISR, PNMA1, PNMA6F, PNMA8A, PNMT, PNP, PNPLA7, PNPLA8, PODN, POGK, POGLUT1, POGZ, POLB, POLD4, POLDIP3, POLE, POLE4, POLH, POLR1D, POLR1G

Column: 41598_2024_70235_MOESM1_ESM.pdf-846-POLR2G
Genes (31): POLR3D, POLR3GL, POLR3H, POLR3K, POMGNT1, POMGNT2, POP1, POP7, POR, POT1, POU2F1, POU2F3, POU3F3, PPARD, PPARG, PPCDC, PPFIA4, PPFIBP1, PPFIBP2, PPIB, PPIG, PPIP5K2, PPM1K, PPM1M, PPP1R10, PPP1R13B, PPP1R15A, PPP1R16A, PPP1R2, PPP1R21, PPP1R37

Column: 41598_2024_70235_MOESM1_ESM.pdf-847-PPP1R7
Genes (31): PPP2R1A, PPP2R2A, PPP2R3A, PPP2R5C, PPP2R5E, PPP4R1, PPP4R3B, PPP4R4, PPP6R1, PPP6R2, PPWD1, PRB1, PRCP, PRDM14, PRDM16, PRDM8, PREPL, PRICKLE1, PRIM1, PRKACA, PRKD1, PRKD3, PRKRA, PRMT1, PRMT6, PRNP, PRP4K, PRPF18, PRPF39, PRPF40A, PRR11

Column: 41598_2024_70235_MOESM1_ESM.pdf-848-PRR13
Genes (29): PRR23A, PRR3, PRR5, PRRC2A, PRRC2C, PRSS22, PRUNE1, PRXL2A, PSEN1, PSMB5, PSMB8, PSMD11, PSMD14, PSME4, PTAFR, PTBP2, PTBP3, PTCH2, PTGER4, PTGFR, PTGR3, PTH2R, PTK2, PTPN12, PTPRC, PTPRF, PTPRG, PTPRH, PTPRM

Column: 41598_2024_70235_MOESM1_ESM.pdf-849-PTPRQ
Genes (29): PTPRQ, PUF60, PUM1, PUM2, PWWP3A, PXDN, PYCR2, PYROXD1, QRICH1, QSER1, R3HCC1, R3HDM1, RAB11FIP1, RAB11FIP3, RAB11FIP4, RAB1A, RAB1B, RAB22A, RAB36, RAB41, RAB43, RAB4B, RAB5B, RAB9A, RABEP1, RABGAP1L, RABGGTA, RABGGTB, RACGAP1

Column: 41598_2024_70235_MOESM1_ESM.pdf-850-RAD51
Genes (31): RAD51, RAD52, RAE1, RALB, RALBP1, RALGAPA1, RALGAPB, RALGDS, RALY, RAMP2, RANBP2, RANGAP1, RANGRF, RAP1GDS1, RAPGEF2, RAPH1, RARS2, RASAL2, RASEF, RASGRP1, RASGRP4, RASL10A, RASSF7, RB1CC1, RBAK, RBBP8, RBCK1, RBFA, RBFOX2, RBKS, RBM10

Column: 41598_2024_70235_MOESM1_ESM.pdf-851-RBM12B
Genes (25): RBM15B, RBM23, RBM26, RBM27, RBM28, RBM33, RBM4B, RBM5, RBM7, RBMS1, RBMS3, RBP7, RBX1, RC3H1, RCAN3, RCBTB1, RCC1, RCCD1, RCE1, RECQL4, REEP4, REEP6, RELT, REM1, REPIN1

Column: 41598_2024_70235_MOESM1_ESM.pdf-852-REPS2
Genes (25): RETSAT, REV3L, REX1BD, RFFL, RFK, RFX1, RFX5, RFX7, RGL1, RGS11, RGS12, RGS18, RGS19, RGS2, RGS3, RGS4, RHBDL2, RHBDL3, RHEB, RHOBTB1, RHOG, RHOT1, RIBC1, RIC3, RIC8B

Column: 41598_2024_70235_MOESM1_ESM.pdf-853-RIF1
Genes (28): RIIAD1, RIMKLA, RIMKLB, RIN1, RIN2, RIT1, RLF, RLIG1, RLIM, RMI1, RMND5B, RNASE4, RNASEH1, RNASEK, RNASEL, RNF113A, RNF114, RNF115, RNF121, RNF138, RNF141, RNF144B, RNF166, RNF167, RNF208, RNF213, RNF215, RNF223

Column: 41598_2024_70235_MOESM1_ESM.pdf-854-RNF39
Genes (28): RNF43, RNF44, RNF8, RNFT1, RNPEP, RNPEPL1, RO60, ROBO1, ROCK2, ROM1, ROMO1, RP2, RP9, RPE, RPGRIP1, RPL10, RPL11, RPL12, RPL13, RPL14, RPL15, RPL17, RPL18A, RPL19, RPL21, RPL22, RPL22L1, RPL23A

Column: 41598_2024_70235_MOESM1_ESM.pdf-855-RPL24
Genes (30): RPL27A, RPL29, RPL31, RPL34, RPL36, RPL36A, RPL37A, RPL3L, RPL4, RPL6, RPL7A, RPN2, RPP40, RPRD2, RPS13, RPS27, RPS3, RPS5, RPS6, RPS6KA4, RPS6KA6, RPS7, RPTOR, RPUSD4, RRAD, RRAGC, RREB1, RRM1, RRM2B, RSAD1

Column: 41598_2024_70235_MOESM1_ESM.pdf-856-RSL1D1
Genes (28): RSPH4A, RSPH6A, RSPH9, RSPO2, RTBDN, RTEL1, RTN1, RTN3, RTN4, RTTN, RUBCNL, RUFY3, RUNX1T1, RUSC2, RXRA, S100A10, S100A11, S100A13, S100A16, S100A6, S1PR2, SACS, SAE1, SALL1, SAMD1, SAMD9, SAR1B, SAT1

Column: 41598_2024_70235_MOESM1_ESM.pdf-857-SAXO5
Genes (30): SBNO1, SCAF1, SCFD2, SCLY, SCMH1, SCRG1, SCRIB, SCYL3, SDR42E1, SDS, SDSL, SEC11A, SEC14L1, SEC22B, SEC23IP, SEC24A, SEC24C, SECISBP2, SECISBP2L, SELP, SEMA3B, SEMA3G, SEMA5B, SEMA6C, SENP2, SENP7, SENP8, SEPHS1, SEPTIN5, SEPTIN6

Column: 41598_2024_70235_MOESM1_ESM.pdf-858-SEPTIN8
Genes (30): SERINC2, SERP1, SERPINB1, SERPINB7, SERPINE3, SESN3, SESTD1, SETBP1, SETD1A, SETD5, SETD7, SETD9, SETDB1, SETDB2, SF3A3, SF3B3, SFPQ, SFRP4, SFRP5, SFXN1, SGK3, SGO2, SGSH, SH2D5, SH3BGRL3, SH3BP5, SH3RF1, SHC1, SHCBP1L, SHISA8

Column: 41598_2024_70235_MOESM1_ESM.pdf-859-SHLD2
Genes (32): SHPK, SHPRH, SIGLEC10, SIGLEC5, SIGMAR1, SIM1, SIN3B, SIPA1L1, SIPA1L2, SIPA1L3, SIRPA, SIRT2, SKIC3, SKOR1, SKP1, SLA, SLAIN1, SLC11A1, SLC12A3, SLC12A5, SLC12A8, SLC16A1, SLC16A11, SLC16A5, SLC16A9, SLC17A5, SLC19A3, SLC1A6, SLC20A1, SLC20A2, SLC22A12, SLC22A13

Column: 41598_2024_70235_MOESM1_ESM.pdf-860-SLC25A14
Genes (35): SLC25A17, SLC25A20, SLC25A25, SLC25A30, SLC25A33, SLC25A35, SLC25A36, SLC26A1, SLC26A3, SLC26A5, SLC26A8, SLC27A1, SLC28A3, SLC29A3, SLC2A10, SLC2A11, SLC2A3, SLC2A9, SLC31A2, SLC35A1, SLC35A4, SLC35D2, SLC38A10, SLC39A1, SLC39A13, SLC41A1, SLC43A2, SLC44A2, SLC44A3, SLC45A1, SLC46A1, SLC49A4, SLC4A5, SLC4A7, SLC52A2

Column: 41598_2024_70235_MOESM1_ESM.pdf-861-SLC5A12
Genes (29): SLC5A3, SLC5A6, SLC66A1, SLC6A6, SLC7A14, SLC7A4, SLC7A6OS, SLC7A8, SLC9A7, SLC9B1, SLCO3A1, SLIT3, SLK, SLMAP, SLX1A, SLX4, SMAD3, SMAGP, SMARCA4, SMARCAD1, SMARCAL1, SMARCC2, SMARCD1, SMC4, SMC6, SMCO3, SMG7, SMIM10, SMIM12

Column: 41598_2024_70235_MOESM1_ESM.pdf-862-SMPD1
Genes (31): SMPD4, SMPDL3A, SNAPC4, SNN, SNRK, SNRPA1, SNRPB2, SNRPD3, SNTG1, SNU13, SNW1, SNX14, SNX2, SNX24, SNX27, SNX8, SOCS3, SOCS6, SOCS7, SOD3, SORBS2, SORT1, SOS1, SOWAHA, SP100, SP140, SP140L, SPA17, SPACA9, SPACDR, SPAG1

Column: 41598_2024_70235_MOESM1_ESM.pdf-863-SPAT6_g8226_t1_1
Genes (35): SPATA24, SPATA2L, SPATA31D1, SPATS2, SPATS2L, SPECC1L, SPEF2, SPG21, SPG7, SPHK2, SPHKAP, SPIB, SPIN2B, SPIN4, SPINDOC, SPINT3, SPNS2, SPOCK1, SPOUT1, SPP1, SPPL3, SPRED2, SPRING1, SPRYD3, SPSB1, SPSB3, SPTAN1, SRC, SRCIN1, SREK1, SRFBP1, SRGAP2, SRM, SRP68, SRRM1

Column: 41598_2024_70235_MOESM1_ESM.pdf-864-SRRM1
Genes (28): SRRM4, SRRT, SRSF2, SRSF3, SRSF4, SRSF6, SS18L2, SSH3, SSR2, SSTR3, SSX2IP, ST3GAL1, ST3GAL2, ST3GAL3, ST3GAL4, ST3GAL6, ST6GAL1, ST6GALNAC3, ST6GALNAC5, ST7, STAB1, STAC, STAG2, STAR, STARD13, STARD3NL, STARD6, STARD9

Column: 41598_2024_70235_MOESM1_ESM.pdf-865-STARD9
Genes (30): STAT1, STAT3, STAT5A, STAT6, STAU1, STIM1, STK11, STK16, STK24, STK36, STK38L, STMND1, STN1, STOML1, STPG2, STRA6, STRA8, STRADA, STRN, STS, STT3B, STX10, STX3, STX5, SUB1, SUCLA2, SUCLG1, SULF1, SULF2, SULT1C4

Column: 41598_2024_70235_MOESM1_ESM.pdf-866-SUPT16H
Genes (27): SUPT6H, SUPT7L, SURF2, SURF4, SURF6, SUSD6, SV2C, SVBP, SYMPK, SYNE1, SYNE2, SYNGAP1, SYNM, SYNPO2, SYP, SYT9, SYTL1, TAB2, TAB3, TAC1, TACC2, TACC3, TACR1, TADA3, TAF1, TAF10, TAF1C

Column: 41598_2024_70235_MOESM1_ESM.pdf-867-TAF1D
Genes (30): FYRD1, TAF1D, TAF3, TAF4, TAF5, TANC1, TAOK1, TARBP2, TARDBP, TARS1, TASOR2, TATDN1, TATDN2, TAX1BP1, TBC1D10B, TBC1D12, TBC1D14, TBC1D15, TBC1D16, TBC1D19, TBC1D2B, TBC1D30, TBC1D7, TBC1D8, TBCCD1, TBK1, TBL1X, TBL2, TBPL1, TBX21

Column: 41598_2024_70235_MOESM1_ESM.pdf-868-TCEA3
Genes (32): TCEA3, TCEAL1, TCEAL4, TCERG1, TCF19, TCF20, TCF25, TCF3, TCF7, TCF7L2, TCN1, TCTA, TCTN3, TDRD10, TDRD3, TDRD5, TEAD2, TECPR1, TECRL, TECTB, TEDC1, TEF, TEK, TENM2, TENT4A, TENT4B, TENT5A, TENT5D, TEP1, TEPSIN, TERF1, TERF2IP

Column: 41598_2024_70235_MOESM1_ESM.pdf-869-TET1
Genes (24): TET1, TET3, TEX30, TEX44, TF, TFG, TFPI, TFPI2, TGFB1, TGFBRAP1, TGS1, THAP1, THAP12, THAP5, THBS4, THNSL1, THOC5, THSD1, THTPA, THUMPD1, THUMPD3, TIA1, TIAM1, TIGD1

Column: 41598_2024_70235_MOESM1_ESM.pdf-870-TIMM21
Genes (27): SLC9D1, TIMP1, TINAG, TIPARP, TIPIN, TJAP1, TJP1, TK2, TKFC, TLE2, TLE4, TLE5, TLK1, TLN2, TLR6, TM2D3, TM6SF1, TM9SF1, TMC6, TMCC1, TMCC3, TMCO1, TMED6, TMEFF2, TMEM109, TMEM11, TMEM116

Column: 41598_2024_70235_MOESM1_ESM.pdf-871-TMEM128
Genes (31): CATSPERH, TMEM129, TMEM134, TMEM138, TMEM160, TMEM171, TMEM176A, TMEM178A, TMEM183A, TMEM184A, TMEM187, TMEM201, TMEM207, TMEM210, TMEM216, TMEM219, TMEM223, TMEM232, TMEM236, TMEM242, TMEM245, TMEM26, TMEM266, TMEM267, TMEM35B, TMEM41A, TMEM43, TMEM51, TMEM61, TMEM63A, TMEM80

Column: 41598_2024_70235_MOESM1_ESM.pdf-872-TMEM81
Genes (32): CNOT12, TIPE1, TMEM88, TMOD1, TMPRSS13, TMX1, TMX3, TMX4, TNC, TNFRSF1A, TNFSF12, TNIP1, TNIP2, TNK1, TNK2, TNNC1, TNRC6A, TNRC6B, TNS1, TNS3, TNXB, TOM1, TOM1L1, TOMM6, TOMM70, TOP2B, TOP3A, TOP3B, TOPBP1, TOR1A, TOX, TOX4

Column: 41598_2024_70235_MOESM1_ESM.pdf-873-TP53BP2
Genes (31): TP53BP2, TP53I13, TP53INP1, TP53TG5, TPCN2, TPK1, TPM3, TPR, TPX2, TRAF3IP2, TRAK1, TRAPPC1, TRAPPC2L, TRAPPC9, TREH, TREX2, TRIM27, TRIM3, TRIM33, TRIM65, TRIM66, TRIM68, TRIM71, TRIP12, TRIP13, TRIP4, TRMT1, TRMT2B, TRMT5, TRMT61B, TRMU

Column: 41598_2024_70235_MOESM1_ESM.pdf-874-TRNP1
Genes (29): TRPC5, TRRAP, TRUB2, TSEN15, TSNARE1, TSPAN3, TSPYL4, TSR3, TSSK2, TSSK4, TST, TTC28, TTC31, TTC39B, TTLL10, TTYH1, TUBA1C, TUBB, TUBD1, TUBGCP6, TUFM, TULP4, TUT4, TUT7, TWIST1, TXLNA, TXN2, TXNL4A, TYSND1

Column: 41598_2024_70235_MOESM1_ESM.pdf-875-UAP1
Genes (32): UBA1, UBA6, UBAP2L, UBE2N, UBE3A, UBE3B, UBFD1, UBL7, UBR2, UBR3, UBR5, UBTF, UCP2, UFL1, ULK1, UNC13B, UNC80, UNK, UPF3A, UQCC4, UQCRQ, URM1, USB1, USF1, USF3, USH1G, USP16, USP21, USP24, USP25, USP28, USP3
